Paper: PMC11487568
Gene lists read by software from the paper's tables and supplementary files (Rummagene). Names were converted to human gene symbols, whatever the organism studied; row order is not kept.

Column: IMT2-3-e234-s002.xlsx-Table_S7-Unnamed_1
Genes (113): TRIT1, ZWINT, ADCK1, LSAMP, MATN3, FAM229B, RYR1, KDM8, MRRF, KCNAB1, MATCAP2, DDX19A, RNF181, CCL11, GTF2A1L, TMEM221, SIT1, SPATA17, DRAM2, PEBP4, POLR3A, PRR29, LONRF2, TBCB, DDX19B, DIRAS1, ADI1, TMEM17, CAPS2, MYO1A, IGSF9B, BBS7, CRYBA4, CYP4B1, C8G, EMP2, WDR62, CPNE2, CC2D1B, THOC7, CLHC1, PLCH1, SCLY, MTBP, DTNB, CCIN, CYFIP2, MRI1, STMN4, CCL16, LCN6, TRIM5, POLM, CLU, FAM184A, PLXNA2, NES, AK9, PRMT7, SLC25A6, AKR1A1, RABEPK, ZNF169, TMCO4, ASMT, CCDC166, GBP4, IDNK, ZWILCH, MORN4, ZNF684, PHETA1, AMDHD1, CACNA1E, MEGF11, POLD2, AK8, PRPF19, OOSP2, UBAP2, OBI1, GATAD1, GSTO1, NEIL2, LGALS3, TMEM176B, ALPK1, ISOC1, SORCS1, CDPF1, NMUR1, CUX2, TMEM150B, SLC35D2, TCAF2, LRRC61, NAALAD2, CCDC196, DNER, GATD3, LEKR1, ASTN1, CHRNA5, IPCEF1, SPACA9, UBAP1L, TRUB2, POLR2I, TPRN, GRIP1, B3GNT6, PON3, ZNF524

Column: IMT2-3-e234-s002.xlsx-Table_S11-Unnamed_1
Genes (30): PLCB4, PYGM, ACSM3, ATP6V1B1, COQ2, ATP5ME, GPX3, LIPH, PCYT2, PYGB, MGAT4A, ALOX12, ATP5F1E, NLK, POMP, ATP6V0A4, UROD, LDHB, IDH2, NME7, COX5A, COX6B1, CYP2S1, CHPT1, PRDX6, STAR, PDE7A, AMY2B, B4GALNT4, GYG1
